Paper: PMC10523431
Source: Rummagene, which extracts columns of genes from supplementary tables. Genes are given as human symbols even where the study used another organism, and not in the table's order.

Column: Supplementary_Data4.xlsx-mRNAncRNA-Relation-Unnamed_3
Caption: of lncRNAs was performed with mRNAs in CRC tissues based on the TCGA database (**Table SIII**)  Supporting Data
Genes (156): NECAB1 MYOCD KCNAB1 ZDHHC15 SORBS1 MAB21L2 SRRM4 NCAN ATP2B4 NIBAN1 HLF GRM5 TRPC5 CPXM2 GSG1L DACT3 GCM2 DNAJB5 SYNPO2 EML1 RASL12 NRG3 KCTD4 GPR26 PCDH15 CNN1 CALN1 SLC30A4 TMOD1 RBPMS2 KCNMA1 PHLPP2 RBFOX3 ATAD5 AKAP6 SGIP1 TFAP2B ARPP21 SLC7A14 KCNMB2 DCX MYT1L SVOP SEZ6 SHISA7 ANKS1B CFL2 TMEM236 DMD KCNC1 NPAS3 SLC2A4 MYH11 USH2A SLC4A4 PPP1R12B LRRC19 KCNB1 CALD1 KANK2 GAL3ST3 OTP TRPM6 MMD2 RYR3 KLHL1 PLP1 NEUROD1 SYT6 CUX2 ZNF460 SCG3 CPEB1 FRMPD4 MCHR2 LRRC7 GRIA2 CLRN1 LMO3 SYNM BOLL FIGN MMS22L KIAA0408 HPCAL4 BMP3 DCAF12L1 DMP1 ANK2 MSRB3 MAMDC2 MASP1 PDE2A CHRM2 LONRF2 FOXF2 ATP1A2 ASCL4 RFX4 PXT1 IL1RAP SLITRK1 DIXDC1 PTGS1 UNC80 GPM6A REEP2 AHCYL2 FOXF1 HSPB8 CD200R1 LPP PCDH11X RNF150 SCN2B TNS1 NEGR1 SLC26A2 PALM2AKAP2 ENTPD5 KCNA4 NPTX1 TACR3 PRRG3 NLGN1 RUNX1T1 MYLK MORC1 SPEG TAGLN SYT9 ZEB2 GNAO1 GRIK1 APPL2 GRIK5 SLC4A1 TPM1 ATP2B2 SVIL RBMS3 EPHA6 ZDHHC22 GLRA1 PSD PRIMA1 PHF21B MAPK4 ANGPTL1 SCN7A CELA1 PALLD POPDC1 ADAMTSL3 DES LDB3

Column: Supplementary_Data5.xlsx-Sheet1-Table_SIV_The_highest_correlation_coefficient_is_found_between_MBNL1-AS1_expression_and_BVES_expression_in_CRC_tissues
Caption: cholinergic receptor muscarinic 2 (CHRM2), a crucial member in the PI3K-AKT signaling pathway (18) (**Table SIV**)  Supporting Data
Genes (31): KCNN3 CHRM2 GNAO1 LDB3 CPEB1 CFL2 KCNMA1 MAB21L2 CALD1 DIXDC1 DNAJB5 FERMT2 ANK2 MAPK4 NIBAN1 LONRF2 POPDC1 AKAP6 DMD EML1 DES ATP1A2 ANGPTL1 KANK2 LMO3 DACT3 ATP2B4 HSPB8 ADAMTSL3 ANKS1B GPM6A

Column: Supplementary_Data6.xlsx-relation-Unnamed_2; Supplementary_Data6.xlsx-relation-Unnamed_4
Caption: on the TCGA database. The results indicated that miR-29b-3p and miR-29c-3p were candidate miRs (**Table SV**)  Supporting Data
Genes (142): GRIK1 TAGLN RASL12 FHL1 NAP1L3 SLC30A4 MAB21L2 AHCYL2 CNN1 SCN2B RNF150 IL1RAP BMP3 CFL2 TMEM236 PSD TFAP2B EML1 SLITRK1 RUNX1T1 KCTD4 HCN4 PRIMA1 MORC1 KCNAB1 DMD MASP1 SEZ6 PHLPP2 TMEM200B NCAN DCX DCAF12L1 NLGN1 MAPK4 MYT1L ATP1A2 TACR3 MAMDC2 HSPB8 KCNB1 ATCAY PALM2AKAP2 DACT3 SPEG KCNN3 ZNF460 DES ANGPTL1 NECAB1 KLHL1 SLC4A4 ARPP21 KANK2 MSRB3 OTP PXT1 FOXF2 GCM2 SLC4A1 ATP2B4 NIBAN1 MYOCD FOXF1 GRIA2 PLP1 GNAO1 LMO3 ADAMTSL3 NEGR1 DIXDC1 TPM1 GPM6A SRRM4 SGIP1 ANK2 POPDC1 PALLD GPR26 FIGN CALD1 MYH11 TMOD1 GRM5 TRPC5 GAL3ST3 ZDHHC15 RBMS3 TNS1 ATAD5 LPP GRIK5 MCHR2 MYLK SYNPO2 DMP1 CELA1 SLC7A14 ZDHHC22 NRG3 ANKS1B GSG1L SVIL GRIK3 PCDH15 FERMT2 RBPMS2 FRMPD4 PRRG3 UNC80 MMS22L AMOTL1 PPP1R12B CLRN1 SCN7A CUX2 EPHA6 ADAMTS6 AKAP6 KCNMA1 PTGS1 NPTX1 DPYSL5 CPEB1 REEP2 ARMCX1 SYT9 GLRA1 MAP6 BOLL KCNA4 KIAA0408 SORBS1 SVOP CALN1 NEUROD1 CHRM2 DNAJB5 KCNC1 LDB3 SHISA7 LONRF2
